Source: Rummagene, which extracts columns of genes from supplementary tables. Genes are given as human symbols even where the study used another organism, and not in the table's order.

Genes (861): NECTIN4, PPFIA4, TMEM132B, DDIAS, CGREF1, ESPNL, ADAMTS7, LRRC3, GFI1B, STAB1, GNMT, FBLN2, H2AX, LAMA5, SH3PXD2B, FZD5, RASD1, SCN1B, SLC5A1, NR4A3, AHNAK2, GJA1, LDB3, ATG9B, ADAM30, P2RX7, SLC37A2, YPEL1, CPLX3, DNM1, TMEM120A, DUSP15, NRIP3, SNX16, CEMIP, ALDH8A1, TNFSF4, TSHR, ST3GAL1, SCTR, SERPINE2, GFAP, DAPK1, PLAU, KCNJ4, GRIN3A, SESN2, TNFRSF25, MAB21L2, BAMBI, TEAD3, AK7, NPR2, JUP, PPP2R2C, NDRG4, ADAMTS2, RASL10A, FOSL1, ITGA7, COL2A1, HSD17B13, HSF4, GLIS2, COL12A1, HS3ST6, DZIP1, FBXW9, SCNN1B, LHFPL1, XRRA1, MASP2, ABCG5, IKBKE, POMT2, LAMC2, ROBO3, ITGAD, PHLDA1, MICALL2, FCGBP, TEAD2, CISH, KANK3, HSPA1A, NOSTRIN, HECTD2, CBY1, TTC9, FAT2, PIGF, ID2, CLCN2, OAF, CDKN3, MPPED1, XIRP1, SH3YL1, MYBPC2, QPCTL, TESC, CPNE2, CRIP3, PTK7, CEP170B, BNIPL, HOXC13, GAB1, ABHD5, CDC42EP2, FKBP9, SELENON, MAB21L3, CPNE6, KAZALD1, PLOD2, GCDH, PPP1R14A, TNFRSF10B, PAFAH2, EI24, DKK3, FNDC9, LRRC69, COL20A1, BNC1, LRP1, BAIAP3, ZBTB42, VCAN, GARIN1B, PPL, PIMREG, PLK2, NANOS1, SACK1A, CUZD1, GAS6, THSD1, OTOG, ADAM8, DCUN1D3, NTN4, WNK4, TLL2, WNT8B, PM20D1, ZMAT3, SRPK3, DNAH2, MN1, LOXL4, HEY2, MRC2, CXADR, COL15A1, CUBN, TRIM7, EPHA2, NAALAD2, CD109, CSRNP2, DDIT4L, ABHD4, LDHB, SLC2A4, TTC39A, SLC35E4, PODN, RFLNA, SCN4B, EPHX3, HMCN2, MSANTD1, LIX1, RXYLT1, TBXA2R, ARRDC3, GSS, ABCC6, NPNT, SLC8A2, SLC16A8, NOXO1, APC2, MEF2C, CNKSR1, TKTL1, GPRC5A, CRTAM, NME4, FAM180A, KDM6B, IFIT3, DMRTB1, MCAM, CREB3L1, MPP4, GTSE1, MTTP, VIL1, ASIC5, INKA2, TNK1, MYBL1, NPM2, CGNL1, BAIAP2, CYP2U1, MYH7B, IL17RD, B3GNT6, RLN1, SDC1, EFNA5, NOVA2, TSSK3, MMP15, EFNB2, TGFB1I1, TMBIM1, NEK10, SCN11A, GTF2IRD1, VEGFD, PIP5KL1, PLLP, SARM1, DCAF4, PIK3R3, CIITA, RHOD, GRAMD2A, CERCAM, TEX15, SLC5A3, SOX13, NR4A1, HMGCLL1, FHDC1, MFGE8, FAM110A, ANKRD35, SLC10A5, GLI1, METTL6, MOB3B, ARSI, ENG, AXL, IL17F, MAPKAPK3, NIPAL4, CDS1, MTCL2, COL7A1, FFAR3, CSMD2, ITGA2B, RND2, CD22, MFAP3L, PLCH2, ITPRIPL2, WNT6, SHROOM3, PKP2, STOX1, SVOP, DCHS1, NAT14, DAGLA, LTF, NTN1, MTSS1, POU4F3, PHYHIP, FTCD, FKBP10, NEUROG2, IER5L, NOD2, PLEK2, CRABP2, KLF4, RAB44, JAM3, EFCAB8, TMEM44, RASGRP2, RGCC, SGPP2, TBX4, PPP1R36, BMAL2, PROS1, AICDA, CRHR2, TRIM6, TMPRSS7, DAAM2, CEP126, CHRM1, GNE, BBC3, BAAT, TMCC2, TTC16, CRIP2, ICAM1, MPZL1, PRR15L, BANK1, DNAI7, TOB1, NGB, CCNG1, STARD9, MAP7D2, RSPH10B, NDNF, MPO, DEPDC1B, LRRC74B, HIC1, NRAP, MYRFL, PABPC1L, CYP27B1, ASTL, HSPA1B, CARD14, ANKRD7, PLEKHG5, TSC22D1, IRF8, GASK1B, GNA15, ULK1, SHD, ADIG, STON1, PLB1, TGFB2, ITGB4, PTPRF, GLIPR1, OGDHL, THAP6, PTGER2, CD200R1, PPP1R3B, QRICH2, SNAI3, FFAR2, RAB11FIP5, SCARF2, ADAP1, PRSS56, FZD7, P2RX2, ARHGEF40, SNN, ENC1, SLC17A7, ADGRD1, P2RX6, PLA2G3, PGBD5, TSSK1B, PALM3, ACTL7A, GP5, NPC1L1, PKD1L1, CTSF, ESPN, TMEM86A, MEGF6, NTHL1, TTLL10, WIPI1, WFIKKN1, RBP7, UFSP1, GFY, BICDL1, MORC4, POLK, CHRNB2, SHISAL2B, PPM1D, FAM13A, TRIM32, TTPA, F13B, ESRP2, PYROXD2, PADI6, HHATL, KIF1C, RSPH6A, P2RY1, SLC7A4, BEST2, TCN2, RGS18, COL11A2, FSCN2, SACK1H, CBS, CLN8, PRR7, LIF, ANGPTL2, ARHGAP22, DCXR, TMEM184A, TGM1, HKDC1, AKAP14, GALR2, OBSCN, PALD1, EQTN, AKAP1, LAPTM4B, LRRC51, NUMBL, SLC22A12, DRC7, UBE2C, NHERF4, LRRC34, BMPR2, HR, CALD1, HPX, CCDC184, TXLNB, UBAP1L, NUDT17, SYTL1, KLHL22, KIF17, RBP2, TMEM236, SEC14L5, GRB10, PRKAA2, ELOVL4, CPT1C, YJEFN3, RNF169, SPINT1, KRT15, MXRA7, PRKAR1B, RAC3, JAG2, BCL11A, CELF5, TBC1D2, AK1, MMP2, ADCY5, MISP, CEL, ACAD8, SH3BGRL2, KCNT1, LPIN1, CBARP, PLEKHG4, KCNJ1, TMEM151A, MYO15A, EVPL, SLCO2B1, CAPN9, RASGEF1C, SLC25A42, TEF, SPAG8, TTC36, RORC, SLC27A3, BCAM, ALOXE3, UCN2, RHOV, ARHGEF10L, SLC35D3, TNFRSF18, SLC23A3, PIF1, RAI2, RNF128, HES2, COX6B2, NR1H3, CARHSP1, MROH6, SCG5, HOMER3, BACH2, SYNM, PSRC1, RIPK4, DENND2C, FOSB, COMP, IL15, GDPD5, CDCP1, RIN2, RASL11A, TECTA, ELOVL2, DDR1, TMEM151B, DLL1, TUBB6, CCDC159, DUOX2, DACT3, SCN3B, FOSL2, NPTXR, EFNB3, PKD1L2, CITED4, CD14, TNFSF13B, ACOT1, VWCE, GML, FAM124A, MYCBPAP, CCDC13, SCAMP5, FAM131A, CACNA1G, GRIA3, SGSM2, POPDC2, RAP2B, HPCAL1, ARHGEF9, ID1, ADRB2, FEZ1, ASAP3, EPHX1, AFAP1, EDA2R, PAX5, ARC, NKPD1, EPS8L2, CPNE7, GOT1L1, GIMAP4, TOMM20L, CACNB3, CCDC158, OCLN, PABPN1L, PIDD1, IKZF4, FGF17, ARHGEF33, CDKN1A, PTPDC1, RND1, CNGA3, PLK1, PTPN3, FAP, PID1, RNF225, DES, ABCC8, EPHB6, MNMIP1, CSF1, KLF2, LRRC66, RETN, MYBPC3, CD276, GPR83, EBF1, RAB15, SDS, CTSK, PARD3, BDKRB1, NID2, OLFM1, LAMA3, MDM2, GJB5, PLXNB1, BSCL2, CNMD, KIF5A, AMHR2, ROBO4, ICAM5, CD163, AMN, MYH11, CCDC81, TIMP1, TIMP2, HHIPL2, USP43, S100A4, DNAH9, HAPLN3, ACRV1, POU4F1, PRSS53, SLC35D1, NHLH1, RARG, GABRR2, LBX2, CLGN, SLC19A2, RNF144B, SPACA5, CLIC6, ITIH2, ITM2A, CD70, ABCD4, DNHD1, ITIH4, SSC5D, IGDCC4, LAIR1, RASL11B, MGAT5B, ANKLE1, THYN1, SMOX, CNIH2, DMPK, SNCG, WDR91, AOC3, ARHGAP20, ARHGAP23, SULF2, PAQR5, LMAN1L, GZMM, SEC14L3, ZFP92, PELI3, ABCG4, COL18A1, IGFN1, ANKRD13B, RAD51D, ARTN, NLGN3, MFSD2B, NECAB3, LTB4R, NOTCH3, PDGFRB, ANTXR1, TRIM43, RHBDL3, AZIN2, INPP5J, ANKMY1, ADRA2B, GALNT16, KRT5, SLC4A11, SELL, ALOX5, MAP3K13, CTXN1, HDAC9, SLC12A8, PDE5A, VDR, HAL, DFFB, MYO10, LMTK3, MUC19, SHISA4, ERCC5, FOS, SH3KBP1, BMP1, PLA2G4F, CDC42BPG, RASGEF1A, DUSP8, SPSB1, JSRP1, PGF, S100A3, CAMSAP3, IKZF1, SCUBE3, DIXDC1, WNT3, SYNPO2, MAP3K9, LZTS1, TMC7, TEKT2, ABHD12B, DIO2, LRRN4CL, LCT, AMPD1, LTB, BCL2L15, CASQ1, FGD5, TAGLN3, BPIFB4, TAS1R2, ACVR2A, CHDH, MYH3, GPR68, PHLDA3, PRR11, KCNJ2, SCML2, BMPR1A, LRRN2, TMEM88, USHBP1, DPT, OMG, SYT12, RAP2A, ASIC3, PLEKHH1, PDGFA, EFNA1, CLDN15, DNAH10, PLK5, LTBP2, ABCB9, TMTC3, ASCL3, L3MBTL1, GRHL3, TMEM40, RIPOR3, ADCY4, HYAL2, WNT9A, ABCC2, TRPC1, ARHGAP40, A3GALT2, ACKR2, TSKU, CAPN11, LRFN3, DPYSL5, PTP4A1, SH2D4B, MATN1, ACP4, ZNF750, PTGS2, ALDH4A1, PMAIP1, STMN4, CACNB2, FAS, SLC5A8, KIRREL3, AGPAT5, TGFBR3, PERP, PTGES, TMEM141, GYPA, FAT1, ASB14, SRSF12, IL1B, CDC42BPA, MYO1A, GAL, SFRP2, INSL5, PLEKHA7, CASP7, CFAP53, CSRP3, CD80, BBS12, TBC1D8, ZSCAN10, PPP1R13L, ARL4C, SYT14, EFR3B, TSPOAP1, ARHGAP29, ACAD11, IGSF9B, CYYR1, EFNA2, ESAM, MARCKS, ADAMTS14, MUC5AC, REM2, PRRG4, CC2D2A, EPHA8, TEK, SLC3A1, BMPER, CBLN2, CCDC148, CELF4, EGFR, ERP27, HEYL, ARHGEF19, DRC1, NCOR2, DRAM1, SYNGAP1, MFAP2, CFAP251, PTK6, KCND1, KLHL26, IRF6, PLXNA1, ARL9, NR4A2, EXOC3L2, DHH, MAP6D1, CAV2, ARHGEF39, SAXO4, FSD1, FCHSD2, KCNQ4
Column: Table_9.xlsx-Sheet1-Unnamed_3
Caption: Click here for additional data file

Genes (363): OLIG1, SLC38A3, ECHDC3, CARD9, CD300LF, SLC25A2, TRIM72, IFI44, TMEM79, SEZ6L, LOX, CORT, ZMAT4, SDK1, LRRC46, IL10RA, SUSD5, SLC8B1, BTBD17, HTR6, FRK, RDH16, POPDC2, KCNG1, SERPINB2, ASB14, TAGLN, KIF19, CHST14, SOX3, STARD8, SSTR3, STX11, CDH4, PDZD9, TGM6, BMP6, CPLX3, XKR5, AQP7, FAP, SPIN4, UNC5D, GLP1R, HAPLN4, GSTT2, PDE1C, PRR15L, DPF3, THSD4, H1-5, GAL3ST1, OOEP, GPC3, UNC5C, CNKSR2, LGI3, CDCA3, DYSF, THRB, KCNH1, FBXO27, MAGEB16, NUAK2, CYP4B1, TMEM108, IL34, KLF14, ATP1A4, RFX3, BTLA, ARAP3, FERMT3, LPAR5, NLRP12, TNFSF10, MUC1, WWC1, TGM3, EFCAB8, GRM1, CHRNB4, CAPN1, TROAP, LAG3, TCAP, CASP12, CST6, CHRNA3, DNAI7, GALNT18, SLC22A13, SLCO3A1, CLCF1, DYRK4, CMKLR2, FN1, TTK, SOX8, P2RY2, COLEC11, CBLN4, INSL6, PLSCR2, CDC20, DENND2C, GDPD3, ATP8B3, SLC2A12, SPATS1, VRK2, TCAF2, NHLRC4, IRF4, RPS27, ACTA2, NHLH2, OGN, RGL3, TSPAN18, CAPS2, TRPM1, CLDN19, LINGO2, COL18A1, BGN, AGER, LY6G5B, KCNQ3, AJAP1, PDGFRB, CCBE1, SRPK3, EVI2A, ADAM12, RNF43, MASP2, PLB1, ANKRD34C, MOV10L1, CDH10, KCNJ14, PTPRCAP, SATB2, DKK1, SLC1A7, PTPN13, SLC2A10, C1QTNF3, TLR3, RHOG, GXYLT2, SNX9, KHK, CRB2, BCAM, FIGNL2, IGFLR1, IL1B, KCNE2, SCD, NR3C2, TNFAIP6, TNS4, CENPK, HSPB7, HNF4G, RPH3AL, B4GALNT2, CHRDL1, TNR, CRIP3, COL20A1, PAMR1, CCDC121, TTC12, SLIT3, TGFBR2, AOC3, MYOC, BMP4, IDO2, SLA2, SMOC1, GNB3, GCM1, SLC10A1, LRRN1, BMAL2, ASGR1, ASPRV1, CYP27B1, NANOG, FUT7, TIAM1, TGFB3, ILDR2, GBP4, CDKN2B, CALHM2, MBNL3, KCNG3, CCKAR, PLA2G5, SKA1, GLOD5, TNC, PAPSS2, SLC16A8, PLCZ1, ANXA2, CLCN1, KIF2C, AP1M2, STEAP3, PLSCR1, PREX1, ACKR3, BIRC3, TMEM100, CD248, HEG1, B4GALT1, TMTC1, NID1, ALKAL2, GRIN2A, APOD, FLRT2, NTN1, RASL12, PLEKHG3, P2RY12, CYTIP, FBXO47, CXCL2, TAC1, RSPO2, TCF7L1, FGFR4, NHERF4, SLC17A9, WIF1, GJC2, ZFP92, RECQL4, TCN2, SORL1, GLI2, ERBB3, NRP1, AVPR2, CCN4, MYH7B, SHISA6, IRGM, PLXDC1, VIT, RBP4, IRAK4, FOSB, PLEKHG4, IL15RA, SLC25A34, GPR158, RSPH1, TENM4, C3AR1, SIX2, CYB5R2, GPR52, PDE4C, KCNRG, RFLNA, ITGB4, MMP15, GRIN3B, CRTAM, EPHA6, TMEM63A, NCF1, TNFRSF8, CFAP100, IGFBP5, CCN5, ATP2B4, ADAMTS19, PAWR, KLF13, PABPC1L, PALLD, CCNB1, JPH2, CPA4, MYBPH, MYT1L, LDLR, LGALS3, PROP1, LAT2, TMCO4, AKR1D1, PDGFRA, ITGAL, TEKT1, TEAD1, PPM1M, COLQ, GPR35, PIPOX, ANXA6, BNC2, KLHL41, TCF4, ASIC3, GPC4, SEMA3D, KCTD14, BMP7, TMIE, XYLT1, ZC3H12D, PIK3R6, COL7A1, COL1A1, CREB3L3, ITGA1, NPM2, WFIKKN2, WFDC13, OLIG2, FOS, RNF125, SPIB, KCNJ10, STARD13, THBS1, TUBAL3, GPR6, MELTF, CYTH4, RASSF4, NUPR1, ATP12A, ADAM32, DUOX2, RAB27A, CTRL, PTHLH, ZMYND15, FZD2, DACT2, CRISP1, HOXB3, COL12A1, ADAM8, DHDH, SYT17, LCN2, ENOX1, LOXL1, PRELP, CAMK1D
Column: Table_9.xlsx-Sheet1-Unnamed_4
Caption: Click here for additional data file

Genes (97): DPP6, CHIT1, SGIP1, VASP, LYZL4, SLCO5A1, TMEM240, ADGRL3, SLC66A2, NGFR, GALM, COL14A1, PMFBP1, PPM1H, LMNTD2, MYO18B, RAP1GAP2, MYO16, ANKRD53, LRP5, CCDC28A, RUNX2, TENT5C, APBB1IP, DEUP1, HNF1B, RIN1, RTP1, TMEM270, RASEF, PALM2AKAP2, AKNA, TLN2, PRKAR1B, USP44, FBXO2, SMPD3, CPNE7, PDZRN4, PKNOX2, CDRT4, KLF2, FAM3B, MAS1, FAM186A, ADIPOQ, HS3ST4, CORO2A, DYNLT5, PPM1A, DCLK1, FABP12, PDE9A, ATP6V1B1, DPEP1, SLC6A6, XKR7, BAG5, CHD5, KCTD16, ROR2, SMAD6, FLT4, PROC, STK32B, TUBB6, LMNTD1, FAM124A, SUFU, TMEM156, ATP2C2, PDE4A, SLC25A48, ANKRD60, WSCD2, INSYN2B, F13A1, H2AB1, SAMD4A, PCDHGC5, ACP4, POC1B, OSGIN1, DNAJA4, DNASE1L3, KSR2, ALPG, EFCAB6, CHRNA9, AMOTL1, GPR4, TBX5, PROM1, SEZ6L, CPA5, ELFN1, EBF2
Column: Table_5.xlsx-Sheet1-Table_S5_The_members_of_each_gene_sets
Caption: histone-crotonylation-related gene sets were significantly enriched in DNA damage abstract ( Figure 2A and **Supplementary Table S5**)  Click here for additional data file

Genes (754): HECTD1, JADE3, CEACAM1, ZNF219, SH2B3, PDK3, UBC, HIVEP2, BRAF, HOXA1, FNIP1, SMC3, MLLT10, MCOLN2, STAG2, ZHX3, RBM10, PDE4D, PGRMC1, GMPR, FOXN1, VPS26A, NRF1, SLC38A2, KDM2A, PPARD, ATP11B, PRKX, MTSS1, KLF7, AMMECR1, ZMYND11, CCDC85C, UBE2H, CAND2, TFDP1, IPO7, USP9X, RDH5, GATAD1, ZFHX3, BCL2L1, TLR8, MINDY2, NFIL3, PHF21A, RBBP7, MMGT1, MICU2, LY6S, ANXA4, RFX7, STN1, SLC35E2B, PUS7, TPM4, MPHOSPH8, KLF8, LUZP1, DYRK1A, SLC6A4, ADGRA3, DLG5, UBE2F, RFLNB, CAMTA1, ITGA5, STC2, NFX1, FGD1, CX3CR1, FHL1, ETFA, HEXIM2, BCL3, THRA, SUMO1, GAB1, TMEM106B, YIF1B, BTG3, SESTD1, ERI2, EAPP, PCBP1, UBA1, ARPC5, SAMD4B, TESK1, CD63, XBP1, STK35, ATP11C, MAPK8, RAI1, EPB41, CASZ1, PARD3B, NACC1, FOXD2, VAMP1, MAP4K4, UBQLN1, FAM50A, ANP32B, HIF3A, HIPK3, PLP2, KLF13, SOS1, ARGLU1, TMEM143, GRPR, SHOC2, DUSP8, NSD1, PGAP4, LIMA1, SAT1, GNAS, ZRSR2, CLDND2, TMEM63A, MANBAL, ZFYVE9, UBE2R2, VAMP2, H1-0, DMD, STRN3, UNKL, NIPSNAP2, THRB, MAP3K15, MAOA, SERTAD2, MYO7A, PHB2, BAHD1, DDX3X, ZNF250, PCNX1, IGSF9B, UBE2Q2, CEP43, LCORL, KCTD3, COX7C, TMEM182, SLC25A14, TAF4, PAIP1, SAP30BP, PTPRE, CUBN, MACO1, PITX1, SEL1L3, FAM20B, DLG3, FAM114A2, PPFIA1, PRRC2B, ZBTB2, MAN2B2, DZIP3, SPATS2, SPATA2, NR3C1, SPAG9, ATP2C2, MIB1, NECTIN2, CTTNBP2NL, FOXO1, TAF1, ARHGAP29, TBC1D8B, BDH1, DHX35, MID1, MECP2, MYL7, IL7, SGPP1, USP11, NFKB1, FBXO34, PTPRD, OGA, CHN2, FAM3A, ATP2B1, MFSD6L, CDC42, PHF14, TSC22D3, BACH2, PPM1H, ARMCX5, SFPQ, UBE2G1, DNMT3A, HACD2, ACOT9, KLF11, ATP5MC3, ARFGAP3, VSIG8, HSP90AB1, TXLNG, TUBA1C, BRPF3, USP18, C2, USP42, IBTK, CENPV, RAP2C, EIF1AX, CMPK1, PHKA2, YIPF6, DENND1B, TOLLIP, SMS, ARHGEF7, PTPN14, PICK1, LPP, HOXB9, GTF2IRD1, NR2F6, CYTH3, PLCL2, ZNRF4, TMCC1, TUSC1, MLYCD, ANKRD24, TADA2B, ZBTB42, ARRDC3, LONRF3, ZBTB14, PTPRF, FBXW8, PCSK5, ZBTB7A, SRSF5, ARID2, XK, P2RX3, CDV3, SLC6A8, NKAP, EZH2, RER1, THADA, CLDN2, SART3, XYLT1, HMGA1, CAB39, ZDHHC15, TOX3, MECOM, FLNB, FYRD1, RCBTB2, CDK13, FNDC3A, HNRNPAB, CUL1, AGTPBP1, TTC32, DTX2, FPGT, HUWE1, KLHL5, TCF12, AFTPH, DBNL, ACTR10, BRWD3, CNOT2, ST3GAL6, INTS6, NT5C2, ITGB1, ABRAXAS1, UXT, TTC7B, BMP2K, CHD7, ATP13A3, RRP1, LPGAT1, KDM6A, SOWAHB, ACVR2B, PDHA1, SLC9A1, SYNCRIP, DCUN1D1, NUFIP2, OBSCN, SASH3, SPATA1, UBE2Q1, GDI1, VPS41, LIPC, G3BP1, GATA6, SDC1, MFN2, ARID1B, EPO, TATDN2, ZMYM3, SBNO2, RPS6KA6, P2RY6, ARHGDIA, SYNJ2, RREB1, NCOA1, GABPB1, DEF6, MEX3C, GLS, ULK2, CLINT1, UTY, GSTCD, ESPN, KCNK6, TMEM164, CMPK2, PJA1, FOXN3, AKT2, DIP2C, BCAP31, MSL3, PNRC1, PPP2CA, FURIN, ARFGEF1, COQ8A, APOO, NEK7, VDR, HNRNPA2B1, EFNB1, FHIP2B, CPEB2, WTIP, RAB14, MTA1, SCYL3, CUX1, NEUROD2, SETD7, DACH1, CDR2, STK24, SH3GL2, MAP3K1, UBL4A, BRD2, GABRE, TLK2, PPP4R1, CLK3, ZFP36L2, ESYT2, PRDM11, GRK2, VPS13D, PRDM2, FAM199X, SNX13, KAT6B, XYLT2, SETD3, MORF4L2, CFLAR, KLHL15, XIAP, NONO, IFNAR2, FAM110C, GPR84, WDR26, TEX14, PPP1CB, FBXO28, RICTOR, RNF103, TAGLN2, FUBP3, PRKG2, VPS54, PTGR2, DRC8, EPS8, WDR13, HHAT, SYAP1, PLPP2, TAB2, GPBP1, SMARCC2, PPP2R5D, HNRNPL, PKNOX1, ELF4, CAPRIN1, KMT5B, PPFIBP1, SLC45A3, SLC38A1, TULP4, R3HCC1, TSPYL2, USP27X, MCC, YTHDF3, RNF152, PRRC2C, DAZAP2, PKDCC, SPRED2, LRRC58, CASD1, SIRT1, PDE8B, HSP90AA1, OGDH, VMA21, RCOR1, ALDH9A1, ARHGAP17, KCMF1, AGO4, SKIL, ABI3, RAD51D, NDRG2, AMOT, TRAK1, KLF6, LIF, CDKN1B, GLOD5, CSNK1D, ZC3H4, L1CAM, INHBB, ST14, KIF11, AQP1, FAM117B, ZBTB33, CSK, IQSEC2, SNX9, RAP1GDS1, INO80, ACTG1, KCNN4, TAOK1, ARCN1, CUL4B, RMDN2, CSNK1A1, OXA1L, CDKL5, RELA, ETV6, NSDHL, IFNLR1, PKN2, SENP6, ATN1, PACSIN3, MAEA, MEX3D, YWHAZ, MAPRE3, GPC3, FIZ1, TMEM237, DDIT4, ZBTB25, RNF220, SPEN, RBM26, HMGB3, HNRNPA0, ARHGAP6, P3H4, PLSCR4, YPEL5, GDPD5, VPS35, SNX20, TBL1X, NFIX, ZMYM4, EPC1, PHF2, LARGE1, RPS19, TMEM117, ZMAT1, EMD, AKTIP, HCFC1, PTPN13, ATP11A, PPP1R3F, CASK, NCOA6, PIK3CA, SLC35D1, LETM2, DDX6, INTS6L, FAM114A1, TXNRD2, HIBADH, RARG, NEO1, PAQR5, CKAP4, NSD3, TM9SF3, GALNT1, PREX1, NEK8, TGFBR3, SPOPL, THAP2, RAP1B, SEMA3C, SLC9A2, PANX1, CACNB3, SP1, PHF6, ADGRG2, SIRAL1, TLE5, CNOT7, MACF1, IMMP2L, NR2C2, MTM1, PLCB4, MYO18A, FAM178B, CD164, PAX8, FLCN, ZHX2, PAN3, BRD4, TNFSF10, PDE8A, SH3GL1, LAMP2, TMEM184B, PPP4R3A, SNTA1, PTPRJ, TM7SF3, FBXO38, MTA3, NRBP2, SLMAP, YTHDC1, DGKQ, ENTREP1, CLEC14A, SMARCE1, DET1, PWWP2A, SCAF11, ZFR, TBL1XR1, JUND, UBE3C, SATB2, PPM1B, MBD2, MRPL48, PDLIM5, RRBP1, CAMSAP3, TNRC18, OCLN, TSPAN7, FBXL17, TXNDC15, ZFX, HNRNPD, HECA, CDK16, DNAJB1, NYX, MEF2A, PARD3, RNF169, KCNK3, SLC25A23, BAHCC1, GLP2R, CUX2, TGFBR2, USP12, FBRSL1, WAC, GTPBP6, MBTPS2, PLEKHG1, CD55, ATRX, FGFR2, MTMR1, SHROOM4, ERBIN, ZMAT3, USF2, SCMH1, NFE2L2, ZDHHC23, PPP1R9A, IRF2BP2, RNF217, GAB2, ZBTB10, ELOVL6, ARHGAP31, ZMYM2, RBM43, UBE2W, BAAT, ATP2A2, ADCK1, BCOR, PRDM10, PDE5A, FOXP1, SLC25A34, SFMBT1, COBLL1, HINFP, MSI2, HIVEP1, LSR, CASP7, CYRIB, NCOA2, HDAC8, ANKRD44, BAZ1A, MTCP1, PGAP2, DDA1, NR4A2, ENO1, SIDT1, CDC42BPA, DEAF1, INO80D, PWWP2B, ARL8A, SLC36A4, MID2, TARBP2, SLC7A6OS, CLTC, BCL2L13, PMAIP1, SMAD2, TSPAN17, SLC4A7, SLC25A43, RALGPS1, COBL, HADHA, TLCD4, PHF8, IFFO2, RAB2A, RFX3, PDZD11, PKP3, PRRC1, UTP14A, FMR1, MYO15B, IL15RA, SPECC1, ADAM10, HOOK2, CDSN, RPS6KA3, AGGF1, CRIM1, PLXNA3, SETBP1, MSL1, SACK1H, ANTXR2, UBE2E2, HIF1A, PLEKHA5, CEP76, USE1, ASB11, OSBPL5, OGT, CTPS2, PHC3, PHKA1, UBALD2, PNPLA2, USP1, KIF13A, GMFB, ARHGAP21, MED13L, RBM33, PHF13, GPC4, TBC1D10B, STX11, HECW2, DNAJC7, CAPN2, UBE2D3, LRCH1, NPAS2, USP15, TOP1, CTSL, STIP1, SYT12, BRCC3, TNIK
Column: Table_5.xlsx-Sheet1-Unnamed_1
Caption: histone-crotonylation-related gene sets were significantly enriched in DNA damage abstract ( Figure 2A and **Supplementary Table S5**)  Click here for additional data file

Genes (105): CXXC5, WDR5, PCDHAC2, ERAP1, CCNE1, ZDBF2, FGF23, PARP16, XIRP2, AZI2, HNRNPD, CLUH, EXOSC6, PPFIA4, NR2F2, MREG, ZBTB42, DIAPH1, RNF7, WNK3, ENKUR, BST1, ATG7, TRPM6, SKOR1, S1PR3, H2BC11, SLFN14, MN1, PRKD1, ATP8A2, ZMIZ1, RBFOX3, VSTM2L, GET1, ZBTB7B, BCL11A, TCF20, HSD17B12, HM13, TBR1, STUM, ACBD3, SFRP2, KY, PISD, CDKL4, TRIM55, NFIA, SLC22A12, HEPACAM, HMG20A, NR2F1, SGCD, SV2C, CLIP4, SMAD7, CXXC4, TUBG2, SORL1, ERCC1, RAI1, CTSC, MSH2, KBTBD11, INCENP, SLC23A3, SOX1, SFXN3, ASAP2, POMC, SLC47A1, PLEKHA4, RAPGEF2, NRG2, EEF1A1, COX20, LHX2, FAM161A, ZIC4, RPS24, ILDR2, HPCAL1, PECR, RTL8A, DEF6, RDM1, SORBS3, DMRTA2, SCN8A, TCF4, ARMH1, PCMTD1, MIER3, SNX20, ZFP41, GPR84, PURA, BAZ2B, SCNN1A, NANS, CELA3A, DCTPP1, PCDH1, MARVELD3
Column: Table_5.xlsx-Sheet1-Unnamed_2
Caption: histone-crotonylation-related gene sets were significantly enriched in DNA damage abstract ( Figure 2A and **Supplementary Table S5**)  Click here for additional data file

Genes (96): FGFR1, DLGAP1, JAK1, GRIN2C, RITA1, TEDC1, TNNT2, TRIM55, SCML4, RASSF3, NTRK3, ELFN2, ELP6, SLC38A3, RLBP1, MPDZ, FAM53B, GRAMD4, HM13, DIAPH1, DDX19A, BTRC, VAV3, HSPA8, BCL11A, PLEKHM3, PLEKHF1, SPATA3, SFRP2, SRC, CLUH, FAN1, PDZD2, CXXC5, VSTM2L, APBA2, GRIN2D, EGFLAM, KTN1, DNAJB12, NOVA2, MOV10L1, PI16, SOX8, PIM1, PDZRN4, GALK1, AAK1, CCDC102A, FIGNL2, SORBS3, HUS1, GSE1, OLIG2, GPR37L1, CAPG, KCNQ4, TEAD1, ST8SIA1, PARD6B, ARHGAP26, COL5A3, ATP8A1, TRAF4, APAF1, TRPM1, CALM2, ANGPT2, LZIC, SCARF2, F3, SPMIP10, ABHD2, CRY2, DPF1, PCDH1, WAPL, FAIM2, CSF1, H2BC18, ZMIZ1, AFAP1L2, ANO1, PGPEP1, TUBB2A, GPR151, LIMCH1, PURA, RBM20, PLEKHA7, ADA, SLC47A1, CDK2AP1, FGF1, DNAJB2, TMEM17
Column: Table_5.xlsx-Sheet1-Unnamed_3
Caption: histone-crotonylation-related gene sets were significantly enriched in DNA damage abstract ( Figure 2A and **Supplementary Table S5**)  Click here for additional data file

Genes (768): PHC1, LMO4, LRRC20, PRKD2, SHKBP1, PHACTR1, SMG1, ZNF789, NMNAT1, NID2, MAP7, ANGPT1, CCDC61, AAMDC, RPL36, PPP1R36, MDGA1, LVRN, C1QTNF3, MBD3L3, IK, CYP2J2, PPP3CC, ATP2B2, SCAPER, MZT2A, NTN1, H2AZ2, LIG3, HMBS, CSTF3, ZNF594, ESRP1, BRK1, INTS3, CTCF, NEUROD1, MAP2K2, RFX5, NUP210L, NT5E, TMCC1, MAP4K4, CAPN13, CTSH, AKR1B15, CYTH1, SLC19A2, ATOSB, GLP2R, SLTM, MYO1E, PTGFR, ACOX3, CTNND1, FBXO24, PPP6R1, RUSF1, LRCH4, POP7, PLAC9, ZIK1, TMEM160, CLNS1A, OXTR, NAV2, LOC112694756, TBC1D31, ACSM3, MS4A8, SLC8A1, CELF5, EYA1, ROM1, RGSL1, CCDC149, FABP2, HGF, MTHFD1, ZNRF4, CLN6, OAS2, CFTR, ZNF547, ALMS1, HOXC5, DNAJC21, SLC35D2, POU2F3, MAP3K9, DDX54, NUDT14, NOL4, PGF, FOXK1, IAPP, PLXNA4, PARP12, IFNA13, OR52N1, CCM2, ILF3, RASGRF2, ZNF581, SEL1L3, SLC25A52, RFFL, OGG1, CYP2C19, CLPP, RPL5, ANXA11, NUDCD3, LTO1, FIGNL2, OR6C68, DYSF, SEZ6, CIB4, RRM1, FRYL, GAB2, TTC39B, RFX2, RALYL, CEACAM1, TESC, MFSD6L, METTL22, KIF13A, NCSTN, FAM107A, ARHGAP42, KCTD21, SLC12A9, FUT5, AFMID, ARHGAP17, ZNF638, TJP3, CNPY4, KLHL38, DCAF1, ABCF1, TMF1, GPC6, OPN5, ICAM3, CTDSPL2, VPS33B, EML3, WDR25, COX4I1, IFT74, SLC23A1, NUTM2B, ZC3H8, OR52W1, RAB15, CNOT2, ABHD11, SSB, AASS, TESPA1, EIF4EBP3, PEA15, IREB2, LINGO1, PRPF40A, SLC25A23, STING1, SEPTIN7, BCL7B, OR56A1, YBX1, MS4A6A, MTBP, ACTL7B, RBAK, CEP57, RAB11FIP4, XKR9, IRAG2, NPHP3, SAMD4A, USP28, MZB1, SLCO1A2, WDR11, VAT1, SLC35F1, SLFN5, PCLAF, EXOSC3, ACSM2B, DNHD1, LETM2, GRIK4, SLC39A14, ARPC3, MS4A1, DMRTC2, COL25A1, HOXC4, TNFSF9, PEX11G, TVP23C, KIAA1614, PDCD6IP, DDR1, PLRG1, TRABD2A, ARHGEF2, ARHGEF18, SEMA5A, SAXO5, CUX1, BAIAP2, TRIM3, SNN, NR1I2, SPIDR, CAPS, TMED7-TICAM2, SCTR, OR51S1, CHMP7, JADE2, CBL, CREB3L1, INTS8, POGZ, KLF17, DOCK1, BRD8, EIPR1, DUSP26, ITGA4, RNF6, ARHGAP30, SLC61A1, SSC4D, MYOZ3, TCF4, PCDH9, PDE5A, BMPR1B, PSTK, TEP1, ATXN2, CTNNA2, GNAI1, SARS2, PIPOX, MED6, MRPS18B, BLTP2, WASHC5, INTS4, TMEM123, SLC44A2, KTN1, SPG11, FBXO38, PPARGC1B, EPB41L4A, TMEM67, NEB, SFXN5, CRHBP, GALNT13, MACROH2A1, SART3, CLCA2, ANKS1B, ACTR6, UBQLN1, ALG8, OTUD6B, CNTROB, GRM8, SOS1, CAB39L, SAFB2, CPSF6, CCDC112, IRF8, PPM1A, STOM, MRPL21, HDGF, PRCP, RLBP1, WWP1, SLCO5A1, ARHGEF40, MTA2, SND1, WSCD1, EIF4G3, FXYD2, DNAI1, EGR2, MGAM, SCYL2, FAM81A, NPEPPS, SULF1, HSD3B2, AP1M2, HDAC5, PCDHA6, HERPUD2, VEPH1, RXFP3, IMPA2, PLSCR1, TXN, SPG7, ARHGEF12, LRRC37A2, OR6V1, OR4K15, ZNF296, SNCAIP, HECTD1, BACE1, SYT7, FAH, TPD52L1, MUC16, MYO1G, KMT5B, PDZD8, SLC12A6, EMC3, ITGB3BP, EPS8, HLA-DRB1, GGA2, SLC35F4, ITGAL, DNAJC14, NDUFC2-KCTD14, HMOX2, ADGRV1, ZFR2, SCPEP1, RHBDL3, KIF1B, FUT3, TRAPPC12, SLC3A2, SMYD5, MMP26, RNF146, GUCY1A1, SPRYD3, SOCS1, SHOC2, MXD1, TRIM37, CORO1A, MYCL, ZMAT2, QTRT1, INCA1, KLRK1, MARF1, MRPL16, SQLE, FOXN1, TMEM132A, TRAM1, CRPPA, ENKUR, FDFT1, SPDYA, HAO2, ARAP1, CNOT10, EML2, AIG1, GYG1, CEP20, ARHGAP21, ABLIM3, BANK1, CCNE1, BCAT1, LMO7, SNRPA1, NR3C1, HSPG2, ACHE, ZCCHC7, ANKHD1, BTBD1, ZMIZ2, ABHD2, PIK3CB, CSMD1, CYS1, LGALS9, CREBBP, GATAD2B, IGF1R, PTPRO, CALU, ACSBG1, ZNF681, DTNB, ADAM11, ERCC2, IL15, HEATR9, SORBS1, DNAI4, HEXB, SHMT2, IGFL4, KPNA3, ANK3, ELF2, SH3TC2, PTPRQ, ZNF423, ZNG1F, CYB5R5, RNF17, DNAJB14, GNG2, DERL1, TDP2, SNX14, SMIM38, DHX16, RPTOR, AGFG2, ZIM2, ADCY3, OVOL1, UBE2E3, GLYATL1, CDC27, ACER1, SEMA6B, KIF5C, CYTH3, VIRMA, ALDH1A1, HMG20B, ARMC5, NPIPB5, LRRC28, OR52I1, KCNA1, PTPN2, EHD2, PCSK9, CHD2, CT45A10, NUMA1, STMN1, DHCR7, NODAL, SCFD1, BRINP2, ALDH8A1, MCM10, HYOU1, ZGLP1, ARHGEF15, AATF, CTNNA1, TM9SF2, TNIP3, DPYS, PPIE, TMEM272, FREM1, SMG9, LRRK2, PRRT2, SLC38A6, IFI44, CD1E, MEMO1, C1QL2, SHPRH, MLXIPL, DMTN, OXR1, DMPK, SMPD1, GAS2L2, PILRA, SZT2, SEC31A, XPO1, CELA1, NFKB1, EFCAB10, EFCAB13, FHL2, BLK, FIP1L1, CREB3L3, CHSY3, NCOA2, IGFBP3, SFTPD, KRABD2, AKAP13, LRMDA, SNIP1, HSH2D, FSD1, PARP15, TRIM71, CDH6, COLGALT2, ZNF654, PABPC4, TDO2, OR51M1, FOLR2, MGRN1, ARHGAP27, DDIAS, TNNI3K, ITGA11, TRHDE, ANKS3, NRBP1, DOP1A, DNAJB5, DHRS7C, CEP120, ADGRA3, PSTPIP1, PKP2, DGKH, NDUFA2, TFEC, TTC21B, SLC38A11, CCDC181, SLC26A11, GNL1, PPP5C, SERPINB12, ARHGEF11, FHL3, DPF1, ACTG2, ZNF785, ODF4, GPATCH2L, SHD, MEX3B, ARF5, MYH1, LRBA, FBXW7, NOX5, ALCAM, PRAMEF19, NDUFAF6, NLRP4, IFT25, HOXA9, CENPE, MEF2C, SCN3A, OGT, RC3H2, MYH11, ABRAXAS1, MRPL13, ZNF800, TAMALIN, ACOX2, KIAA0408, STARD10, ARTN, YAP1, CMC1, CSMD2, VPS11, SLC9A2, EIF4B, OAS3, MAP3K7, NPIPB3, CCDC6, GRK5, GLYATL2, BIRC3, THNSL1, ACTL6B, C1QBP, ZNF575, HSD11B1L, WDR73, EXOC3L4, NAA15, ARHGAP26, PCOLCE, ALDH1L2, CDK5RAP3, POMC, SKP1, EGFLAM, KPNA1, PKD1L2, NME5, ECHDC1, TTC39C, SNUPN, IL5, SELENOS, ITGAM, IL10RA, OR4N2, AIMP1, SRPK2, TMEM179B, TTLL3, SMPD4, FOXP2, SCMH1, DAPL1, TAF2, IFNA14, PCCA, TMC1, FMO1, IQCK, TRAPPC4, TBCK, LPIN1, ZYG11B, STK33, MDGA2, DCSTAMP, HNRNPL, FADS2, HPX, ZNRF2, SH3GL1, OR6S1, GSN, CGGBP1, RASGRF1, CCL16, MBD3L4, PIK3AP1, EFNA3, SPOCK1, LONRF1, DNMT1, CLPTM1, DUOXA2, SERPINB11, OR6C65, DAB2IP, RNF111, CEMIP, DROSHA, RNF207, ABHD17C, MGST3, NLE1, TRIM22, CLSTN1, BIRC6, PRXL2A, CREB5, IL17B, STRAP, RNF213, PTGER2, OR56A4, USP24, TNS2, PLD3, PAX4, ACSF2, CCT6B, BMP1, USP45, GRB14, OR12D2, SHANK2, GABRA2, CSF3R, KIF3C, ZNF567, CFAP52, LCE3A, GABBR1, ALX1, METTL5, SYBU, ANXA4, INO80C, FAM216A, CNGB3, TBC1D16, ZNG1E, HNRNPUL1, MBD5, RNF217, ADCY1, AP4E1, RCVRN, HSD17B12, COX6A2, HEATR5A, RAD54B, ZNF585A, SMAP1, CPNE2, SEPTIN12, MYO18A, MCEE, ANGPTL6, ZNF675, CPSF7, ZNF765, MORF4L1, RBMS1, PAPLN, CRB2, WNT8A, RAB30, CCDC137, RAP2A, ZNF404, MYCBPAP, BRAP, LNPEP, SHCBP1L, INSYN2A, FAM13C, TRIM50, PHF21A, RSF1, CBLIF, JADE1, OSBPL8, ROBO1, MUC17, CCDC30, SYT1, TCHHL1, MYB, ARPC1A, ODF2L, SAFB, RYR1, PPIL1, ZNF207, MICA, KIF6, ACAD10, RDH8
Column: Table_5.xlsx-Sheet1-Unnamed_4
Caption: histone-crotonylation-related gene sets were significantly enriched in DNA damage abstract ( Figure 2A and **Supplementary Table S5**)  Click here for additional data file

Paper: PMC9353715 (part 6 of 7)
